Paper: PMC5362473 (part 1 of 2)
Source: Rummagene, which extracts columns of genes from supplementary tables. Genes are given as human symbols even where the study used another organism, and not in the table's order.

Column: oncotarget-08-15136-s006.xlsx-Gene_list-Shared_A-H_and_A-L_further_amplified_in_A-H
Caption: and were further amplified in the high or low subclone compared to the other (**Supplementary Table 8**)
Genes (1155): FCRL3, SLAMF8, SDE2, ZNF727, APOBEC4, ARSG, TSACC, DENND1B, CRABP2, LCE1A, PPIAL4F, LIN9, SPRR2E, COLGALT2, BNIPL, PLEKHO1, PHKG1, SPRTN, ZNF281, CNIH3, TBCE, ZNF713, S100A7, VSIG8, OR2T8, PRKAR1A, IKZF1, CFHR1, AIM2, CHIT1, NBPF15, IGFBP1, FCGR2A, LY9, H4C15, FCRL1, ANGPTL1, BATF3, DHX40, LYPLAL1, PRR29, DISP1, TMOD4, VASH2, F13B, ADAMTS4, CIART, IRF6, NUP133, SELL, RAB13, SMARCD2, LCE3B, FCRL5, MRPS17, GPHRA, CD84, RXRG, SLAMF1, POU2F1, RO60, RGS8, TARDBP, CLK2, NR1I3, EFNA3, ZBTB18, RGS18, ZNF695, VWC2, KIF14, LIMD2, ILF2, KISS1, DISP3, LCE2B, BTG2, RNF2, CEP350, CTNNBIP1, S100A11, CFHR5, SMCP, CRP, DNM3, SLC19A2, ESRRG, LCE1C, RCSD1, BLZF1, EXO1, PPM1E, SH3BP5L, MDM4, ASPM, B4GALT3, GPR37L1, RBM8A, OPN3, KCNJ2, TMEM63A, NAV1, NR5A2, OR2T1, OR10K1, DCAF6, WNT3A, ZNF92, NENF, CD34, OR2L13, STXBP4, NPR1, TNR, HMCN1, AQP10, H2AC25, PMF1-BGLAP, S100A6, COX20, MTOR, OR4D2, ELK4, TNFSF18, ITPKB, TOR3A, TIPE2, ARHGEF11, OR2W3, LBR, SCN4A, MR1, TMEM248, OR2T3, FLVCR1, ACBD3, POU5F1B, OR2M7, PTRH2, ZP4, H2AC18, HCN3, SPRR1A, S100A14, ZBTB41, UCK2, VPS13D, COA6, ASL, MAD2L2, CCT6A, FCRLA, RGS7, ZC3H11A, ABCA9, FCGR2C, ANKRD45, KPNA2, RD3, PFDN2, OR2T34, HHIPL2, DNAH14, AKT3, DDX5, KMO, TMEM81, FCGR3B, SELE, C1orf54, ZNF678, SPATA45, HDGF, MPZL1, TSPOAP1, IKBKE, RGL1, CR2, CTSK, NPPA, SERPINC1, ARNT, PRKCA, SEMA6C, LAMTOR2, TP53BP2, HELZ, GPA33, OR6K3, LMNA, CUEDC1, MEF2D, OPTC, TAGLN2, MASP2, CHML, FMO3, ZBTB7B, OR2T6, SPRR3, SLC26A9, CCDC185, CEP170, B3GALNT2, SBDS, YOD1, CD46, FASLG, PPM1D, KLHDC9, FMO2, CHCHD2, ABCA5, AIDA, PARP1, ZPBP, ZNF679, KIF21B, SNAPIN, TNNI1, RBP7, GABPB2, RNFT1, C1orf226, PIAS3, INTS3, SLAMF6, CRNN, PIK3C2B, SPATA46, ACBD6, VSTM2A, SMG8, JTB, PYCR2, C17orf67, PLEKHA6, MPC2, IVL, TDRKH, LCE2A, RRP15, OR2T10, C1orf53, C4BPA, SELENBP1, SIPA1L2, RORC, HHAT, DHX9, LCE1F, NHLH1, KIF26B, SLC25A33, PLD5, CAPN9, ETV3, CENPL, F11R, MRPL9, STUM, RAD51C, LMX1A, S100A9, RPS6KC1, RXFP4, ATP1A4, SLC30A10, OR2G6, GREM2, SMG7, KPRP, COX11, UBIAD1, LMOD1, MEX3A, DGKE, APOH, PEX14, IL10, TARS2, TBX2, SLC16A6, SHE, NUAK2, PMVK, LRRC71, TSNAX, RUMY4, THEM5, PPIAL4C, COP1, CNST, ENSA, OR6F1, POGK, RNASEL, URB2, IRF2BP2, GPR52, HLX, FCGR2B, SDHC, TRAF5, UFC1, ALDH9A1, NTPCR, ADIPOR1, SHCBP1L, OR2M4, HAPLN2, MINDY1, S100A16, SUPT4H1, OR2C3, TNFAIP8L2-SCNM1, LPGAT1, C17orf58, PCP4L1, CD1E, SPSB1, ADCY10, UBAP2L, TCHH, ABCA13, KIAA0040, SHC1, CCT3, ASH1L, ANKRD34A, CCDC181, CENPF, VMP1, RGS13, COBL, RIT1, PGLYRP3, ITGA10, PEA15, MUC1, DPT, SNAP47, PIGC, VN1R5, MRPL24, RFX5, PAPPA2, SCNM1, PRKAB2, RAB4A, POLR3GL, LHX9, UBE2Q1, ABL2, FCRLB, TEX2, MT1HL1, GON4L, VPS45, TNNT2, BCL9, TMEM201, RUSC1, SH2D2A, CENPS-CORT, HSD11B1, ZBED6, ITLN1, PEX19, C1orf74, H2AC21, SMURF2, TPST1, QSOX1, CRCT1, OR2T27, FH, GOLPH3L, GNG4, PRDX6, LINGO4, MIXL1, GUSB, SEC16B, ADAMTSL4, C1orf115, SYT2, H3C15, PBX1, YPEL2, DFFA, OTUD7B, ATF3, SEPTIN4, TXNIP, NIPSNAP2, C1orf21, UBE2T, CNIH4, CACNG1, OR2G3, LENEP, SELP, DYRK3, SRGAP2C, AXIN2, IFI16, GLRX2, GGPS1, CSHL1, TACO1, TDRD5, ACP6, SPMIP7, DCAF7, KIRREL1, TAF1A, VOPP1, POLG2, EDARADD, CD1D, ASCL5, ITLN2, TSTD1, ARID4B, SLC25A44, EGLN1, MMD, MPO, PDZK1, TRIM58, CDC42BPA, TRIM17, RGS1, TCHHL1, PCNX2, DTL, CASQ1, NMNAT2, HNRNPU, PPIAL4G, FIRRM, KCNT2, FBXO28, ZNF117, PROX1, SUCO, F5, SERTAD4, TDRD10, SMYD2, KIF2B, HLF, PRSS38, NPHS2, ARHGEF2, RGS2, DDC, LYST, LYSMD1, CCDC47, KLHL12, CD5L, PRCC, LCE3A, OR2L5, IQGAP3, MAP10, RIIAD1, PRR9, DYNLL2, SOX9, PPP2R5A, ABCA6, STRADA, SF3B4, TRIM67, SLC35F3, RGSL1, PRRX1, GJA5, NBPF8, ARHGAP30, AMZ2, AHCTF1, LGR6, C1orf105, CSRP1, RNF43, POLR3C, OR2L3, TOMM40L, USF1, C2CD4D, DPM3, PFKFB2, OR2M2, GPR157, ACE, OLFML2B, ADORA1, IVNS1ABP, PPP1R12B, TNN, S100A2, TRIM46, CFAP141, PPOX, S100A8, PIK3CD, RAB3GAP2, FMO5, NUCKS1, MRPL55, ZBTB37, FIGNL1, KCNN3, ATP1A2, NPL, CLSTN1, DRC8, CHI3L1, DISC1, KIAA1614, PLA2G4A, TAF5L, FCRL2, KCNJ10, LEFTY1, NUPR2, CELF3, PEX11B, KIAA2013, H6PD, SOX13, MTMR4, CA4, DUSP10, TSEN15, NPPB, NID1, TGFB2, TLK2, WDR64, S100A13, EPHX1, LCE3E, SMYD3, FMO1, VPS72, OR6N2, ICAM2, PRPF3, GPATCH4, HEATR6, PSMB4, LZIC, NIBAN1, G0S2, MIIP, GH1, LAX1, ARF1, HSF5, SEMA4A, OR6K2, NES, BRINP3, PIGM, CD1A, TYW1, H2BC26, KCTD3, H3-3A, JMJD4, TADA1, DUSP12, CORT, GCSAML, LEMD1, DENND4B, RHEX, RYR2, ECM1, SPRR4, DARS2, SLC60A1, MFN2, CYB5R1, OR10J1, NDUFS2, PCTP, PRG4, ERV3-1, LCE5A, NBPF12, CRTC2, GPATCH2, EGFR, PPIAL4E, OR4D1, CLCN6, ZNF124, APCS, CD244, FAM78B, DUSP23, TNFSF4, OR13G1, ILDR2, GNPAT, KRTCAP2, CADM3, FCER1G, FAM163A, PAQR6, EXOC8, CR1L, RGS21, EPX, CFHR2, METTL2A, NOL11, SNX27, TMEM100, LCE2D, CAMSAP2, IL20, ANP32E, LCE4A, C1orf198, PHLDA3, PDE4DIP, TOM1L1, H2BC21, UBQLN4, PPIAL4A, EPRS1, VKORC1L1, LEFTY2, FCRL4, CREB3L4, LTAP1, CD1C, GORAB, CDC73, SPTA1, USH2A, PM20D1, KCNH1, PSEN2, CTSS, METTL13, C1orf116, OBSCN, ADAM15, ABCA8, RGS5, MCL1, LCE1B, LRRC52, SUN3, TRMT1L, PKP1, OR2T29, OR2M5, ATP2B4, IL19, MAPKAPK2, WNT9A, KDM5B, RALGPS2, WIPI1, AXDND1, GOLT1A, LPO, ANGEL2, FAM20A, TLR5, CD160, PLOD1, OR10J5, FLAD1, KLHDC8A, IBA57, ZNF735, ZNF670, KPLCE, ASTN1, SV2A, DAP3, FAM177B, CERS2, NUP210L, SRGAP2B, FAM89A, ZNF496, H2AC20, NMNAT1, RABIF, HEATR1, OR2T35, OR10X1, MTMR11, TMCO1, UAP1, TMEM9, MAP1LC3C, USP32, EDEM3, TRIM11, YY1AP1, NME7, PSPH, CHD1L, H4C14, RABGAP1L, KHDC4, RAB25, RAB29, LAD1, RUMY1, KCTD7, FMO4, BPTF, CEP112, TMCC2, GNA13, ZNF672, FBXO44, FSAF1, AKAP1, NBPF11, TIPRL, PIP5K1A, KCNK1, DESI2, HJV, CYB561, IGSF8, SRGAP2, FCRL6, PGBD2, ZNF138, UPP1, GALNT2, LANCL2, CCDC190, TARBP1, KIFAP3, KLHL20, PDC, SYT14, SKA2, TOR1AIP1, ADCY1, OR6Y1, CSH2, ABCB10, SETDB1, TANC2, RNPEP, SLAMF7, SH2D1B, CA14, CRB1, CACNG4, LIX1L, SRSF1, CD79B, CFHR4, PKLR, S100A10, CDC42SE1, OR2L8, MAP3K3, TUBD1, CASZ1, UCHL5, ZNF479, C7orf57, MIA3, S100A12, TBX19, NECTIN4, CAPN8, PRRC2C, FMOD, ABCA10, RNF115, ZNF692, KCNJ9, ACTA1, CKS1B, SPRR2D, LAMB3, HAX1, RGS4, LCE6A, RGS16, SEC61G, LRRC37A3, SPRR1B, S100A4, PIGR, GLMP, TMEM79, MARK1, NCF2, HUS1, MSTO1, FCER1A, PSMC5, MYOC, PGD, CFAP45, ERN1, SWT1, OR10Z1, PSMD4, CGN, ATP8B2, HSD17B7, TPR, MLLT11, FBXO6, ARL8A, CREG1, NBPF14, MRPS14, LHX4, GPHRB, DCAF8, BPNT1, ZNF273, S100A5, FDPS, DEGS1, C1orf56, APOA2, PPFIA4, LRRN2, IGSF9, OR2B11, NCSTN, BOLA1, PTPRC, OR2T2, SLC45A3, RC3H1, CAPN2, NVL, CSH1, LCE3D, SLC39A11, PACC1, OR6K6, OR2T12, PGLYRP4, OR11L1, FBXO2, PITPNC1, RASSF5, PSMD12, SOAT1, ATP1B1, SRP9, AGT, DCST2, SPRR2A, ZNF107, CHRNB2, NEK2, APPBP2, VEZF1, C4BPB, MED13, TIMM17A, TRAF3IP3, TNFRSF1B, CFAP126, SCPEP1, SEC22B, RPTN, OR2T5, MRPS21, GATAD2B, H3-4, FCGR3A, PPP1R15B, SPATA17, STX6, SUSD4, THEM4, OR2T11, DDX42, RCOR3, LAMC1, SRM, UHMK1, APH1A, CACNG5, CD1B, TEX14, ANXA9, MAP2K6, CNTN2, ETV3L, BCAN, GUK1, PGBD5, H3C14, VHLL, EXOSC10, COPA, NTMT2, SHISA4, SPRR2B, SLC39A1, VANGL2, PKD1L1, DDR2, AVPR1B, CEP95, RGS9, TTC24, COG2, IGFN1, LAMC2, CHCT1, ETNK2, TUFT1, OR1C1, NBPF10, CR1, OR2G2, IGFBP3, GJC2, OR14I1, OR2L2, SMG5, COIL, OR2T4, RPRD2, H2AC19, MPZ, PLXNA2, REN, CD48, PTPN7, SPRR2G, MGST3, GH2, OR2T33, UTP25, TNFRSF8, RABGEF1, DRAXIN, NUF2, PMF1, DCST1, S100A3, MAEL, BGLAP, TRIM37, TMEM183A, RBM34, PPIAL4D, SUMF2, MTX1, BCAS3, S100A7A, LELP1, FLG, OR6P1, GPR161, FLG2, PTGS2, RPS27, IL6R, CACNA1S, DDX59, FTSJ3, MTHFR, KCNJ16, ACKR1, OR14A16, OAZ3, CFH, ODR4, EIF2D, FCMR, ERO1B, POGZ, BROX, IARS2, UBE4B, SSR2, PTPN14, MYBPH, ARV1, RASAL2, SCAMP3, S100A1, SYT11, THBS3, TFB2M, ANKRD35, KCNH6, H2BC18, ARPC5, PBXIP1, HRNR, ELF3, CHRM3, DSTYK, SLC30A1, ANGPTL7, PYGO2, ACTN2, NTRK1, CFHR3, OR10T2, ZNF669, GBA1, MROH9, INTS2, MNDA, XPR1, CAMK1G, INAVA, MRPS23, TOMM20, IL24, SDCCAG8, MTR, TEX35, SLC9C2, TTC13, GPR25, NOG, EFNA1, DEDD, BRINP2, METTL18, GPR137B, MSI2, ENTREP3, COQ8A, NOS1AP, OR6N1, ZNF687, OR10K2, PEAR1, ATF6, SNRPE, CCSAP, B3GALT2, KCNK2, TPM3, NUDT17, SLC50A1, SLC27A3, SCCPDH, GDPD1, PRUNE1, NIT1, RPS6KB1, HORMAD1, METTL25B, GJA8, IPO9, CTSE, WDR26, CHTOP, NEK7, PRR11, H3C13, ISG20L2, CD247, RHBG, EFNA4, CRCP, FAM20B, PECAM1, FCGR1A, FMN2, ZNF680, NFASC, CDK18, PRELP, HYDIN, CDC14C, SPMIP3, INSRR, OR2AK2, ADAR, LCE1E, VAMP4, CATSPERE, LCE3C, MKS1, SFT2D2, XCL1, SPRR2F, TNS3, XCL2, EFCAB3, LCE1D, NBPF9, NAXE, LYPD8, USP21, ZNF716, GRB10, TOR1AIP2, OR2M3, INTS7, MRC2, OR10R2, ADSS2, LGALS8, NSL1, AGTRAP, ANKFN1, ATP6V1G3, BRIP1, TBX4, SLAMF9, CIROZ, RBBP5, RNF187, SCYL3, MILR1, LCE2C, RHOU, GARIN4, TATDN3, CLTC, KIF1B, MYOG, SLC41A1, FCAMR, OR14C36, PI4KB, HSPA6, ENAH, NLRP3, POM121L12, TRIM25, PYHIN1, ZNF736, C1orf35, NACA2, CD55

Column: oncotarget-08-15136-s006.xlsx-Gene_list-Shared_S-H_and_S-L_further_amplified_in_S-H
Caption: and were further amplified in the high or low subclone compared to the other (**Supplementary Table 8**)
Genes (544): SMYD2, KLRF1, H2BC26, TMEM81, PPIAL4E, ZP4, AOC1, FLVCR1, RNF32, C1orf35, CLEC4D, SUN3, ESYT2, ZNF384, REN, OPN3, SIPA1L2, AVPR1B, KLF10, CEP170, M6PR, RRM2B, TSNAX, SV2A, TMUB1, VASH2, LYST, PPIAL4D, MARK1, FSAF1, PDIA4, UTP25, A2ML1, LGALS8, CD163L1, RCOR3, H3-3A, APH1A, BCL9, TPI1, CD27, TMEM63A, TEAD4, PLEKHO1, RIMS2, CCND2, DTL, TARBP1, PRKAG2, DEGS1, DYNC2I1, GIMAP1-GIMAP5, H2BC18, RGS7, PROX1, PARP1, NANOGNB, ZNF786, GJC2, IBA57, NVL, ERC1, C1RL, GARIN4, ATG9B, IARS2, LTBR, MIXL1, SPMIP3, WDR26, CCDC185, HSD11B1, CR1, RRP15, TRAF3IP3, SPATA17, EPHX1, MRPS21, LRRC23, TSPAN9, KLHDC8A, H4C14, NBPF9, FCMR, NRIP2, ACP6, SLC2A14, PPP1R15B, HJV, ATP6V1C1, SLC45A3, DPYS, FZD6, CACNA1C, LEFTY1, CHD4, ACRBP, EDARADD, C1orf116, CLEC2D, SLC26A9, GGPS1, PEX5, ITPKB, DNAH14, SLC2A3, ELK4, FAM177B, LRRC61, ZNF282, VPS45, ACSM4, BROX, VAMP1, RHNO1, CD46, CNTNAP2, ZBTB18, PAXIP1, SLC4A2, NFASC, IL19, HUS1, MIA3, LMBR1, PRKAB2, EPRS1, INSIG1, CAPN2, PPIAL4F, NOS3, CD160, H3C14, GPHRB, A2M, MAP1LC3C, KLRG1, TAF5L, IL24, DYRK4, NUDT17, KISS1, CAPN8, GJA5, RBP5, CLEC2B, TTC13, FASTK, NTF3, RPS6KC1, YOD1, DCAF13, RHEB, ABRA, AICDA, EXOC8, ACBD3, C12orf57, SUSD4, ACTR3B, PKD1L1, TMEM176B, ZMAT3, NDUFA9, NENF, CLEC6A, PM20D1, RIMKLB, IRF6, POLR3GL, COA6, BATF3, WDR64, H2AC21, FBXL14, TGFB2, H2AC20, EXO1, CR2, CUL1, IRF2BP2, G0S2, LAMB3, AIDA, TIGAR, KRABD3, FBXO28, COX20, LRTM2, C3AR1, GPHRA, STUM, SPATA45, NBPF11, PARP11, DUSP10, RHOU, GAPDH, ZNF777, CLEC4A, CLSTN3, CDK5, NBPF14, PTPN14, PDE4DIP, COPS7A, PIAS3, MRPL55, C1S, GUK1, RBBP5, RBM33, PLD5, SMARCD3, SLC60A1, IFFO1, NBPF8, IL20, PRPF3, CNIH4, ATP6V0E2, ABCF2, CENPF, C1R, LPAR5, FCGR1A, AKT3, APOBEC1, HLX, ANGEL2, CD34, SPRTN, LPGAT1, XRCC2, EIF2D, OXR1, NID1, H3C15, MRPL51, HYDIN, FH, ZNF746, CDCA3, TAF1A, DPPA3, FERRY3, DISC1, UBR5, PYCR2, ANKRD35, PPIAL4A, NOP2, FOXM1, PGBD5, ARV1, LEFTY2, P3H3, ACTA1, SRGAP2C, GNG4, JMJD4, CTSE, TMCC2, CHD1L, MAPKAPK2, PIANP, CHRM3, SRGAP2B, ZNF705A, PSEN2, RD3, SLC35F3, IKBKE, EN2, CNIH3, NANOG, DISP1, ZFPM2, RBM34, POLR3C, CD69, DCSTAMP, CDC42BPA, COQ8A, MTMR11, TP53BP2, COG2, REPIN1, SDCCAG8, MLF2, ADAMTSL4, GIMAP6, NUP133, NTPCR, PTPRN2, ATN1, DCP1B, NBPF15, LRRN2, KMO, PACC1, GIMAP7, WNT3A, C4BPA, PDZK1, KCNK1, DPP6, H4C15, CHPF2, CA14, GIMAP2, TNS3, SLC25A32, ATF3, HEATR1, GREM2, BAALC, CNTN2, PIK3CA, LIN9, KCNA1, TXNIP, FKBP4, CD163, SNAP47, H3-4, MFAP5, CLEC2A, GNPAT, GJA8, ZNF212, ANO2, KLRB1, TOMM20, CAPN9, H2BC21, CLEC12A, TRIM11, PLEKHA6, CAMK1G, ZNF678, HTR5A, PEX11B, VIPR2, ESRRG, ASIC3, C1orf115, PIGR, TULP3, TMEM176A, LPCAT3, TRAF5, TBCE, ITGA10, ADSS2, LOC728743, WDR86, ETNK2, CATSPERE, NUB1, FAM89A, MNX1, ADCY1, TRIM17, GPATCH2, RASSF5, NOM1, ECM1, TATDN3, AZIN1, ERO1B, AKAP3, HHIPL2, ZNF425, FMN2, LBR, IGFBP1, PHC1, SPSB2, CHML, OBSCN, ANGPT1, ACTR3C, CACNA2D4, GDF3, PFKFB2, RBM8A, BOLA1, LIX1L, RYR2, RAB4A, ZNF467, MT1HL1, FGF6, GIMAP5, GALNT2, CD4, GBX1, EGLN1, GNB3, CLEC4E, GIMAP4, RAD51AP1, SDE2, C1orf74, CLEC4C, DNAJB6, ANP32E, TLR5, CD55, SRP9, ENO2, GALNTL5, TRIM67, SOX13, B3GALNT2, CCSAP, ZNF398, RPRD2, NUCKS1, H2AC25, NCAPG2, FMO5, PIK3C2B, AGAP3, MDM4, MCL1, TARS2, AGT, ZNF862, PRMT8, ARID4B, ABCB10, GALNT11, PHB2, FAM90A1, SHH, PZP, FGF23, LYPLAL1, CR1L, CDK18, ARF1, PLXNA2, PCNX2, INTS7, CIART, NEK2, UBE3C, NSL1, GIMAP1, GOLT1A, RNF115, DESI2, SF3B4, SERTAD4, PRSS38, USP5, H3C13, SYT14, KCNH1, KCNA5, ITFG2, DYRK3, SEC22B, LEMD1, ANKRD34A, IGFBP3, HHAT, EMG1, ASB10, DSTYK, ZNF775, CNPY1, GIMAP8, C4BPB, CRACR2A, NCALD, SCNN1A, TNFRSF1A, SRGAP2, IL10, KCNMB3, SLC30A10, MFN1, EZH2, LRP12, GPR162, PPP2R5A, SLC30A1, WNT5B, NUAK2, TAPBPL, RAB29, KCTD3, GPR137B, PTMS, ODF1, RHEX, USH2A, RUMY1, C1orf198, RAB3GAP2, ENAH, RNF187, CD9, H2AC18, NECAP1, NBPF12, ACTN2, RARRES2, MAP10, LAG3, CTHRC1, URB2, SLC41A1, PLEKHG6, NBPF10, FOXJ2, FCAMR, BPNT1, CRYGN, ZNF639, GALNT8, ING4, NCAPD2, H2AC19, VWF, KMT2C, C7orf33, C1orf54, KCNA6, KCNK2, KLRF2, PTPN6, ADIPOR2, RUMY4, KCNH2, PPIAL4C, WNT9A, OTUD7B, MTR, ABCB8, ZNF783

Column: oncotarget-08-15136-s006.xlsx-Gene_list-Shared_S-H_and_S-L_further_amplified_in_S-L
Caption: and were further amplified in the high or low subclone compared to the other (**Supplementary Table 8**)
Genes (54): USP19, SETD2, CCDC71, FBXW12, LAMB2, NME6, CELSR3, SCAP, PLXNB1, KLHDC8B, SHISA5, TREX1, TCTA, TMEM89, MAP4, ELP6, AMT, IHO1, QRICH1, TMA7, WDR6, KLHL18, NCKIPSD, SLC26A6, UCN2, IMPDH2, PFKFB4, DAG1, UQCRC1, BSN, KIF9, USP4, COL7A1, DHX30, RHOA, CDC25A, ATRIP, P4HTM, NDUFAF3, PTPN23, ARIH2, NICN1, SMARCC1, IP6K2, GPX1, DALRD3, SLC25A20, CCDC51, PRKAR2A, CSPG5, CAMP, C3orf62, ZNF589, SPINK8

Column: oncotarget-08-15136-s008.xlsx-specific_genes-Ovarian_Serous_Cystadenocarcinoma_TCGA_Provisional_591_patients_603_samples
Caption: associated with significantly differences in PFS but not OS (PFS: all P < 0.05) (**Supplementary Table 10**)
Genes (112): KLRC2, MS4A8, KLRC1, MARK4, PRB3, CLEC7A, ERCC2, BCL2L14, CDKN1B, BLOC1S3, PGA5, MS4A5, MS4A10, MS4A2, MS4A6A, EXOC3L2, PLEKHA5, PRB2, MS4A14, RASSF8, CLEC12B, CD6, RECQL, MS4A7, MS4A1, PRB4, CCDC86, TMEM132A, GOLT1B, SLC15A3, ETV6, OLR1, TKFC, TMEM216, ERCC1, DNAI7, KLC3, OPA3, YBX3, GABARAPL1, MS4A15, PRPF19, CLEC1B, CLEC1A, TMEM138, CLEC9A, TMEM109, TRAPPC6A, KLRC4, GPR19, CMAS, FOSB, CPSF7, GYS2, AEBP2, PIK3C2G, RERGL, CREBL2, LDHB, DUSP16, TMEM52B, CKM, LRP6, KLRC4-KLRK1, KLRC3, MAGOHB, PLCZ1, KLRD1, IAPP, MS4A4A, SAXO4, ST8SIA1, KCNJ8, IRAG2, ETFRF1, MS4A3, ETNK1, PRB1, PRR4, MANSC1, ZP1, BCAT1, PRH2, VPS37C, VASP, VWCE, POLR1G, PGA4, PDE3A, CD5, ABCC9, SDHAF2, PRH1, KLRK1, MS4A13, PGA3, PPP1R37, RTN2, SOX5, STYK1, PTGDR2, CAPZA3, C2CD5, PPM1N, CYB561A3, KRAS, PPP1R13L, PYROXD1, MS4A6E, MS4A12, DDB1, NKPD1

Column: oncotarget-08-15136-s007.xlsx-shared_genes-A-H-specific_gain_245
Caption: (5 genes, P = 0.0082), and death (5 genes, P = 0.0088) (Figure 3, **Supplementary Table 9**)
Genes (199): PPP1R37, BCAT1, C2CD5, DERA, CLEC12A, PTPRO, CLEC1B, SEC14L1, OLR1, TKFC, PGA3, A2ML1, TAS2R14, ARHGDIB, GREB1L, PPM1N, GPRC5D, CREBL2, MS4A3, TAS2R30, DDX47, ART4, GABARAPL1, KLRC4, TTC39B, MS4A1, CYB561A3, PRH1, MGST1, MS4A6A, H2AJ, MS4A13, SLCO1C1, PDE6H, PYROXD1, SPX, PDE3A, ATF7IP, ABCC9, PHC1, GUCY2C, CD6, SLC15A5, GYS2, OOSP2, TMEM216, APOLD1, TAS2R8, KLRF1, CLEC9A, TAS2R42, BLOC1S3, VWCE, TAS2R13, M6PR, EXOC3L2, TAS2R9, OPA3, TAS2R50, SSPN, GPR19, MS4A5, SDHAF2, CLEC2D, TMEM52B, KLRC1, MS4A12, TMEM109, IRAG2, KLRF2, TAS2R19, GRIN2B, POLR1G, KRAS, ERCC1, TAS2R10, MS4A6E, SLC17A9, OGFR, TMEM132A, KLRB1, TAS2R46, ST8SIA1, KLC3, FAM234B, PRH2, BNC2, ZP1, PTGDR2, TAS2R7, COL9A3, PZP, MAGOHB, MS4A7, TCFL5, MS4A15, STRAP, TAS2R43, MGP, MS4A10, CD69, SLCO1B1, RERGL, CMAS, GOLT1B, FREM1, KLRK1, PRB4, RECQL, VASP, PRB1, LMNTD1, PIK3C2G, NTSR1, PLBD1, LDHB, CLEC2B, MRGBP, CKM, DDB1, MS4A2, SLCO1B3, CCDC171, KLRC4-KLRK1, KLRG1, NKPD1, TRAPPC6A, LRP6, ERCC2, ERP27, CLEC1A, EPS8, BCL2L14, MANSC1, AEBP2, CPSF7, DIDO1, GPRC5A, STYK1, A2M, WBP11, CLEC2A, LMO3, GSG1, CDKN1B, MS4A4A, ROCK1, KLRC2, SNAPC3, KCNJ8, CAPZA3, SOX5, BHLHE41, PRB2, SLCO1A2, FOSB, RASSF8, SMCO3, PRPF19, PPP1R13L, PGA5, CLEC7A, BORCS5, CLEC12B, KLRC3, TAS2R20, RTN2, KLRD1, H4C16, ETNK1, GID8, IAPP, SAXO4, PRR4, MS4A14, CCDC86, VPS37C, PLEKHA5, DUSP16, SLC15A3, CD5, EMP1, RERG, HEBP1, PGA4, PSIP1, MS4A8, DNAI7, MARK4, YBX3, ITPR2, TAS2R31, BHLHE23, PLCZ1, TMEM138, PRB3, ETV6, ETFRF1, C12orf60

Column: oncotarget-08-15136-s007.xlsx-shared_genes-S-H-specific_gain_1520
Caption: (5 genes, P = 0.0082), and death (5 genes, P = 0.0088) (Figure 3, **Supplementary Table 9**)
Genes (1245): HGSNAT, OR6B1, THAP5, AHCYL2, SAP25, CYP27B1, TRIP6, RPL29, YWHAB, TCP11L2, COL1A2, KRTDAP, PLXNA4, SCN1B, ARHGEF25, ITIH1, PBRM1, POC1A, SSH1, NKX6-3, PIK3C2G, IAPP, PIK3CG, RASA4, CLEC5A, NKPD1, PPM1M, BAZ2A, PRSS2, PNPLA8, ADRA1A, GPR19, CADPS2, CENPH, EPO, NR1H4, HIF3A, JPH2, CDR2, DMPK, OR2A12, XPOT, SPDYE6, CAPZA2, PMPCB, KIAA0825, NRCAM, TIMELESS, CPSF6, KLRC1, ERBB3, GSAP, ZNF366, NUP107, CPA5, GLIPR1L1, TEX15, ARHGEF5, EEF1AKMT3, ORAI2, HAPLN1, CD36, LYSMD3, PIK3R1, SLC25A3, GPR85, KPNA7, TMEM120A, C12orf75, PRKRIP1, POU5F2, FSCN3, IGF1, WASHC3, BCAM, ZYX, CAV1, L3MBTL1, MS4A10, BCL3, GNG11, WDR82, MARVELD2, SHMT2, CCL26, POLR3E, TRIM74, GAPDHS, PNMA8A, CREB3L2, GNPTAB, GNG8, FOXN4, CNOT4, GTF2IRD2B, QPCTL, RHOBTB3, ZC3HC1, MS4A8, ZNF703, RASGRF2, CYP51A1, SSBP2, MS4A12, NAT16, SCARA3, LHFPL2, NAIP, ACTL6B, NUP37, MS4A14, TECPR1, PHTF2, CTAGE6, SRGAP1, COG5, CEP41, HIPK2, COQ10A, ARHGAP9, JMY, TRIM56, USP30, BDP1, SGTB, STYK1, STAB2, MKRN1, LRP1, STIMATE-MUSTN1, CD22, GTF2E2, HGF, KRAS, ANKRD52, NOC4L, ZNF800, TKT, SVOPL, ARSK, TAS2R40, CACNA1D, ZAN, ERC2, PYROXD1, ADRB3, PPM1H, THAP2, TRIM35, CETN3, ASB4, EIF4EBP1, OR2F2, IQCF6, SNRPD2, TES, ACTR6, ANKRD31, LRCH4, INAFM1, PCOLCE, CCDC8, RIC8B, AKAP9, CTAGE15, RUNDC3B, TMEM132A, TENT2, P2RX2, SRRM3, ANKRD34B, DDB1, MATN4, KCNK15, VASP, TAS2R41, MTERF2, ARMC10, GCC1, SMARCC2, GIPR, POP7, KIF13B, BAIAP2L1, APAF1, DACT3, POMZP3, SLC30A5, TSC22D4, GTF2H2C_2, SELPLG, TMEM168, MEIOSIN, ANO4, MBLAC2, NANOS2, BHLHA15, WASHC4, DPY19L2, MUSTN1, APOC1, MRGPRX1, ZNF804B, CACNA2D3, DBF4, TACC1, HPN, NAA38, LGI4, RPS23, POLB, LDHB, RBMS2, EXTL3, DHFR, DYNC1I1, MARK4, SERINC3, MYL6, DUSP16, ZC3H4, RDH16, ZNF655, SMURF1, ZP3, PPP5C, SHISAL2B, SLC13A1, AKR1B1, RNF148, RBM28, MAST4, PRSS58, PNMA2, IL26, TMEM138, ALDH1L2, CPED1, DDHD2, VDAC3, IKBIP, CNPY4, PRB2, CDK7, BAG4, AZGP1, CD180, NXPH4, UNG, KICS2, ASNS, ARHGEF35, NACA, MCCC2, STMP1, TCIM, LEMD3, FOXD1, RAB11FIP1, TBXAS1, PRB1, PTGDR2, PARPBP, SDHAF2, PRB4, TAS2R16, AKR1B15, CTAGE4, CDK4, AEBP2, EXOC4, UQCC6, GARIN1A, TMEM130, CLEC1A, DMGDH, RASSF3, RAB21, SRSF6, SLC13A4, ENC1, TOMM40, KIF5A, ZMAT4, POT1, UBE2H, CNPY2, CALM3, PTPN12, C2CD5, CCDC9, DCTN6, POC5, EPHX2, MAP1B, BRF2, CLCN1, BRAF, OR2A7, SMN2, ZC3HAV1L, DENND11, TAC1, RBPMS, SYCP3, DKK4, GOLT1B, NEK4, ING3, PAN2, CREBL2, CHDH, ATP5F1B, FXYD1, PGA3, SLC39A5, GOT1L1, RFT1, SSMEM1, ADAMTS6, IQCF5, DHX34, AP2S1, DTX2, HIP1, GRM2, HILPDA, PKIG, FBXO16, ST8SIA1, VCAN, POLR2J3, KDM7A, TMEM160, PON1, CMAS, CROT, BBS10, CDKN1B, NLN, TDG, MYBL2, C12orf42, KCTD10, FFAR2, GLTP, TSPAN12, TFR2, CORO1C, TLR9, NT5DC3, OCLN, GLI1, GLS2, PARP12, TWF2, ISCU, HEXB, AGAP2, CDHR3, C12orf56, LRP6, CHCHD3, FCHO2, SMIM18, MS4A5, DDIT3, SYMPK, DDX51, SFSWAP, STYXL1, PTCD1, OR2A25, NDUFB2, MRPS33, ATP23, CD6, EID3, DNAJB9, ZNHIT1, UPK3B, GNB2, FAM3C, HOMER1, CCDC25, HAMP, E2F7, ZNF10, RPL41, LRTM1, VGF, TRAPPC14, THAP1, PGAM5, TPH2, POTEA, GPR4, SPIC, EP400, ZSCAN25, ACHE, TMEM147, STRN4, LEPROTL1, HSP90B1, IQUB, UTP20, PPWD1, CSRP2, FEZF1, PRR4, APOC2, TMEM174, OTP, STAR, ULK1, PRH1, METTL2B, SAXO6, IQCF2, DYRK2, DMKN, BPGM, SERPINE1, CLEC9A, PPP1R2B, CYP3A4, TMEM161B, TAS2R3, MEST, AGK, SAXO4, MANSC1, ETNK1, GPAT4, LAMB1, NISCH, ANKRD7, MYO1H, RRP9, UQCC5, SGK2, COPG2, TSPAN31, ARF5, NECTIN2, CARTPT, DNAJC2, ZCWPW1, RNF170, MBOAT4, SERF1B, PVRIG, ASH2L, SEMA3C, STAB1, ZC3H10, PWP1, SELENOK, CCNH, BNIP3L, TRRAP, MSRB3, TAF6, RNF41, MS4A6A, AP3M2, BUD31, MAG, ELL2, PODXL, LRGUK, ZNF891, ELP3, ALKBH4, EPHB4, GNAT3, SPDYE2, CFTR, MS4A1, ATP5MF, DLX5, RAD17, RIMBP2, SLC12A9, STK4, CYREN, TAS2R39, TBCA, KAT6A, TMEM119, SLC17A8, ADAM22, SAE1, CYP3A7-CYP3A51P, KLRC4, NYAP1, EDIL3, FRS2, SPACDR, FAM180A, GDAP1L1, CERT1, TNPO3, RTN2, ZKSCAN5, OR2A5, CLU, BTF3, TAS2R5, GFM2, TAFA2, MEF2C, CCDC125, KMT2E, SSBP1, CHPT1, SBSN, NRG1, SLC35E3, PCLO, ACTR8, OLR1, SREK1, CPA2, SSC4D, HTRA4, NAP1L1, LRRC4, MUC17, ASCL1, TSPAN8, IRAK3, SLC20A2, GCNT4, SMKR1, BCAP29, TMEM171, PILRA, CALCR, KCNMB4, EBF2, SND1, RIMS4, ANKRD13A, SDC4, PGA5, CAND1, RBM48, FGL2, SPZ1, AASS, PLPBP, CCL3, GSTK1, PLOD3, PRKD2, SIX5, TEX264, THBS4, TMEM209, ABCB4, PSMC2, TMEM139, MDH2, ADA, SPCS1, ZBED8L, SEMA3D, OR2A14, DUSP4, ASCL4, PTPRR, STAC3, SARAF, CCDC86, MAGI2, LAMTOR4, SPRYD4, CPSF4, ZNF296, SEMG1, ZC3HAV1, SPDYE3, PRKCD, PNOC, PLEKHA2, RSBN1L, BAP1, FZD3, AKR1B10, MS4A15, GPR22, POLR2J, CENPK, PRSS1, FLNC, MON2, IGFL3, PLAT, SRRT, TMEM132D, ST7, CACNA2D1, CLDN15, AVIL, ANKDD1B, KCNJ8, SLC16A7, SDHAF3, SEM1, TMEM243, BBC3, IDO2, ADCK2, ARPC1B, MYPOP, CNOT2, IQCF3, IL22, HOOK3, NAPA, PCDH9, HMGA2, GATAD1, BCL2L14, KLHL1, FAM131B, CTAGE8, OPA3, ARHGEF28, SLPI, STAT6, PA2G4, ANKIB1, ZSCAN21, R3HDM2, CCNB1, ZNF394, IMPDH1, PPP1R13L, SLC5A8, ARHGAP35, SART3, PPP1R37, FAM133B, LGR5, OR6V1, PGA4, ACKR5, CFAP69, ALKBH2, CKMT2, MYBPC1, SMIM19, OSER1, OCM2, CHRNB3, WDR91, MS4A2, GLT8D1, NCF1, RAB3IP, PUS1, SLC26A4, HCFC2, ZBTB39, SCARA5, ETFRF1, TBC1D30, DMTF1, CEACAM16, ADAM18, PDE3A, GPR62, CCDC136, OR2AE1, PTGIR, PUS7, LRCOL1, LSMEM1, PRPF19, SYPL1, GINS4, GRM3, TOX2, UPK3BL1, SERINC5, CLEC1B, POLR1G, LSR, MS4A13, GIT2, POR, YWHAG, PTPRB, CWC27, ASZ1, UBE3B, GYS2, DLX6, BHMT2, PIP4K2C, SEMA3G, FNTA, TAC3, IGFL1, PDAP1, NPAS1, APOE, DLD, INHBC, IL23A, EXOC3L2, MRPS27, ZNF792, PON3, PPP1R3A, SRI, OR2A1, AP1S1, PPM1N, AGFG2, MS4A7, MOGAT3, POLE, OR51A2, LRRC17, CPA1, ETV6, VPS50, KLRG2, SPATA9, PPP1R35, GLYCTK, CDK14, LSM1, CYP3A43, RXYLT1, SFMBT1, PTPRT, PTGES3, CAPZA3, ZP1, BEST3, PDK4, GARIN6, MIP, ZNF268, NSA2, LLPH, STAT2, ABCB1, TMEM229A, IGFL4, ACACB, RCC1L, CD5, TPK1, FAM187B, NEMP1, FKRP, CCDC61, WNT2, RASA4B, ALAS1, SPDYE2B, ZNF3, GALNT9, CYB561A3, CCL24, KEL, ANK1, TRAPPC6A, PABPC1L, ADGRD1, INHBE, NPTX2, GAS2L3, GRIP1, CASP2, RNF133, TRPV6, DCTN2, APPL2, SLC15A3, AP4M1, LUC7L2, TRHDE, SLC37A3, TRIM23, IRF2BP1, GNS, ATXN7L1, SOFU1, NAB2, KLRC3, FBXO24, WIF1, NUP205, PBK, SPAM1, ADAM2, DUS4L, ZNF140, SMO, MSH3, IGFL2, EFCAB10, TMEM178B, TMEM60, ANKLE2, FFAR1, DGKI, GNL3, LMNTD1, CCDC146, RAB19, ACY1, CLDN7, OPN1SW, MCTP1, CTDSP2, PLCZ1, KCNS1, METTL1, TCHP, CLEC12B, DCP1A, SCAMP1, KLC3, RECQL, ACOT12, LETM2, CTTNBP2, PEG10, CPM, GJC3, CBLL1, BET1, LEP, KPTN, PI3, CLDN12, SAMD9, GPR37, GEMIN7, SRPK2, SAMD9L, KLRD1, ZNF277, LMOD2, CALD1, XRCC4, FBXO46, PAX4, SKIC3, MKLN1, SLC26A3, OR2A42, GARIN1B, TMEM167A, GNGT1, GLRX, MOSPD3, TSFM, MS4A3, STX2, COXFA4L2, OSBPL8, MMAB, PNMA8B, CPSF7, STIMATE, HEPACAM2, PTPRZ1, FZD10, WASL, CAPS2, PTCD2, BCAT1, MYO1A, GTF2H2C, VPS37C, PRKAR2B, NRF1, TRIM24, FAABTP, RFESD, PTN, ARB2A, SREK1IP1, PPP2R2A, STAG3, RNF180, SOX5, FOXA3, NOVA2, ZFYVE16, GSR, SDR9C7, CS, C5AR1, ARRDC3, TAS2R38, NOPCHAP1, POLR3B, LHFPL3, DRAM1, CLEC2L, RGS7BP, ATP5MF-PTCD1, HLA-DQB2, FAM222A, RELB, POLR3G, APOF, COPS6, POM121C, ERCC1, RINT1, FMC1-LUC7L2, YBX3, FBXL13, TMBIM4, TFEC, UFSP1, TNPO1, SVOP, ADGRA2, FGFR1, TMEM109, HMGCR, CLASRP, IFNG, B4GALNT1, ATG10, TSPAN33, TAS2R4, FAM185A, CYP3A5, RHBDD2, ZNF605, FIS1, TAF9, CYP3A7, POMK, TRIM73, PLPP5, FAM151B, TOMM34, SH2B2, TTPAL, ESCO2, HBP1, AKR1D1, SLC41A2, PRH2, SLC8A2, IDO1, NDUFA5, GTSF1L, MET, WRN, ANKS1B, OR51A4, STRA8, TMEM216, BLTP3B, GABARAPL1, FITM2, CKAP4, UBXN8, ORC5, CKM, DUSP7, TAS2R60, LRWD1, FOSB, NFYB, TCAF2, C5AR2, STEAP4, HYAL4, CPA4, PPP2CB, CDK6, HNF4A, TNNC1, IFT56, IFT52, STRIP2, PIP, PRRT4, ZFC3H1, BLOC1S3, CCT2, SEMA3E, TCAF1, MBLAC1, ABHD14A, SLC26A5, STMN4, CALU, ADGRV1, MUC12, PMCH, SEMG2, TRIM4, ATP6V0A4, GPR42, YEATS4, MS4A4A, ARL1, FFAR3, IFT22, PAH, CCDC71L, ZKSCAN1, ZNF789, MEPCE, SPDYE8, SPDYE5, DOCK4, CASD1, EML2, ERCC2, GOLGA3, POLR2J2, PCBP4, DTX3, PRDM4, OR9A4, GNAI1, KRIT1, RPL10L, FAM169A, RERGL, KGD4, MTX3, GOLGA7, IMMP2L, ABTB3, DPYSL2, OR2A2, SAMTOR, COX7C, WNT5A, IKZF4, WFDC5, PRSS37, TXNRD1, MDFIC, PON2, ITIH3, STEAP1, MCM7, DENND2A, TMPO, ITIH4, IKBKB, SLC35B4, USP15, OS9, MYL6B, EPHA1, DAO, LAMB4, TSGA13, LYZ, ZNF84, AP3B1, GLT8D2, RASA1, GLIPR1L2, ADAM9, WEE2, ARSB, GAL3ST4, LMTK2, KLRC2, MS4A6E, KCP, NUGGC, RASSF8, RSPH6A, IFRD1, HSD17B6, GPR150, PXMP2, AGBL3, GTF2IRD2, FICD, TM2D2, KRR1, MDM2, FXYD5, MEIS3, GPC2, FOXP2, IQCF1, ASB15, MBD6, PRIM1, SMN1, PILRB, PRB3, INTS9, TMEM213, NT5DC2, MTERF1, PPP1R9A, PURG, MYL10, NOBOX, USF2, HMBOX1, NUAK1, RFX4, DMWD, CCN5, BHMT, ZDHHC17, UTP15, RPS26, RELN, ABHD14B, BRI3, ZNF395, CLEC7A, TMEM263, TRPV5, R3HDML, PLEKHA5, SCYL2, SLC25A40, MTPN, KCND2, PHLDA1, ARPC1A, FXYD7, TBC1D15, VWCE, HSPB1, GRM8, CMKLR1, UBN2, FAM81B, EPHB6, POLK, GTF2H2, PTK2B, CHRNA2, ABCC9, PCSK1, MAGOHB, HELB, CRY1, SLC1A5, WSCD2, OR2F1, NR2F1, KLHDC10, GIGYF1, TEX47, SERF1A, LRRD1, COL26A1, CUX1, PHF7, LRIG3, MGAM, FBRSL1, IRAG2, RAP1B, PIWIL1, KIAA1549, MMP17, CHST11, ELAPOR2, TRAPPC13, KCNC2, SV2C, TMEM140, CBLC, NABP2, GTPBP10, TKFC, IL17RB, CHRNA6, ADAM32, KLF14, ERBIN, KLRK1, ATP6V1F, WFDC12, APOC4, NAMPT, CASTOR2, KLRC4-KLRK1, SGCE, ZNF30, DNAH1, ATXN7L3B, FXYD3, ERLIN2, FZD1, SLF1, GLIPR1, PARP3, NSD3, HLA-DOB, CLPTM1, LRRC10, GRAMD1A, SLC25A13, TRPV4, PGLYRP1, CHRM2, OR9A2, HLA-DQA2, RBPJL, MVK, CMYA5, AVPR1A, TBK1, SFRP1, DEPDC4, PEX1, CHFR, NAPEPLD, RAN, CAV2, TMEM52B, ZNF26, ABHD14A-ACY1, ZCCHC9, SEMA3A, ANKRA2, DNAI7, STEAP2, ESYT1, WNT16, TFPI2, IRF5
